Paper: PMC11551974
Source: Rummagene, which extracts columns of genes from supplementary tables. Genes are given as human symbols even where the study used another organism, and not in the table's order.

Column: gpsych-37-6.nxml-Table_1-Symbol
Genes (8): BRSK2, CACNA1D, DEAF1, NRXN2, RELN, SHANK2, WDFY3, ZNF462

Column: gpsych-37-6-s001.pdf-2-Gene_symbol
Genes (12): CCR4, CRNKL1, DENND5B, DSG3, GORASP1, IGSF21, KCNE2, MYO3A, NFATC4, OVOL2, SCN5A, SERPINB1

Column: gpsych-37-6-s001.pdf-3-0_143
Genes (16): C1QL4, CHMP7, CRAT, DYNC2H1, DZIP1, EPHX1, F2RL1, FARP1, FOCAD, HERC5, KCNJ14, KRT86, MYH3, NBAS, SLC18A3, TAS1R3

Column: gpsych-37-6-s001.pdf-4-MYO18B
Genes (9): CC2D2B, COL1A1, CTNNA2, GNA14, LAMB2, PCDH17, PDHB, SEMA4D, WWOX

Column: gpsych-37-6-s001.pdf-5-DPYD
Genes (8): ASPM, CAPN2, CIMAP1D, KIF12, KLHL38, NEB, PFKP, SLC22A4

Column: gpsych-37-6-s001.pdf-6-Unnamed_3
Genes (10): CACNA1D, CDK13, CYP2B6, LTBP4, NDUFS3, RCN1, SOS1, TBK1, TMUB2, WSCD1

Column: gpsych-37-6-s001.pdf-7-GNAT2
Genes (14): CELA2A, CLCN2, COL28A1, DAZAP1, EPHB3, ITGAE, KLHL30, LTBP1, OLR1, PLA2G3, PSMB4, RCC2, SCIN, ZNF692

Column: gpsych-37-6-s001.pdf-8-SPRED1
Genes (12): AGBL4, DKK4, DLG2, MTHFSD, PRCP, PRKAG1, PYGL, ROBO3, SLC26A7, STRIP1, TENM1, VPS13C

Column: gpsych-37-6-s001.pdf-9-CRAT
Genes (15): CLCN7, CNTN2, CYP7A1, FANCG, G6PD, HS3ST3A1, KDELR3, KIF4B, LYPD2, OR52N5, PABPC4, SETX, SPINK8, SUPV3L1, VTA1

Column: gpsych-37-6-s001.pdf-10-CARTPT
Genes (13): DAW1, DNAH5, GLB1, GNPTAB, GRIN3A, HTR2B, IFFO1, MYO16, NRP1, NUP210, PTX3, RETSAT, ZGRF1

Column: gpsych-37-6-s001.pdf-11-RMDN2
Genes (14): CAPN11, CHM, COL17A1, CYB561D2, DYSF, ELAPOR1, EPHA5, GABRR1, HKDC1, KRT84, PDCL2, SLC14A2, SULF1, TMOD3

Column: gpsych-37-6-s001.pdf-12-PROZ
Genes (13): COLGALT2, CRAT, FOXM1, HMX2, KALRN, KCNV2, MIB1, NPHP4, RALGAPA2, ROS1, TCTN2, TMPRSS15, ZNF10

Column: gpsych-37-6-s001.pdf-13-EFS
Genes (15): AARS1, ABCA5, CLIC4, COL6A2, DSN1, FPR2, IGFBPL1, MATN4, MEN1, MYH7B, MYO18A, PELI3, RHOD, SCUBE1, TMEM145

Column: gpsych-37-6-s001.pdf-14-FOXF1
Genes (13): ADAMTS2, CROT, FARP1, FRK, MFSD12, PASK, PKD2L1, PLEC, PLPP7, ROR2, THBS2, TNS1, TRPV1

Column: gpsych-37-6-s001.pdf-15-RNF216
Genes (11): C8A, CYSLTR2, DAAM2, LTA4H, PRCP, RARS2, RCBTB1, RELN, RP2, SULF2, TRANK1

Column: gpsych-37-6-s001.pdf-16-DNAJC25
Genes (8): CARF, EPB41L2, LNPK, MIX23, PCDHA4, PDYN, SLC26A1, TLCD5

Column: gpsych-37-6-s001.pdf-17-CACNA1C
Genes (9): ACTRT2, ADGRA3, LAMA1, LYRM9, MASTL, MTMR9, MYO10, QSER1, UNC13B

Column: gpsych-37-6-s001.pdf-18-CUL9
Genes (10): ANXA6, ATP7B, COIL, DCTN4, DLD, EFCAB14, HIVEP2, RNF19A, SDK2, USP53

Column: gpsych-37-6-s001.pdf-19-IQGAP3
Genes (10): AGPAT5, ATP13A5, BTN2A2, FUCA1, GALNT8, KHK, MASP2, NAV2, SAXO1, TTC14

Column: gpsych-37-6-s001.pdf-20-CSMD2
Genes (15): AASDHPPT, COL11A1, CTNND1, GANAB, GOSR2, KRT6B, L3MBTL1, NRAP, PIGO, PLXNA1, PRF1, RASAL1, RGS22, SPTB, ZNF107

Column: gpsych-37-6-s001.pdf-21-AGA
Genes (15): AQP9, ESPNL, FGL1, METTL22, MRGPRX2, MYO18A, SCN1B, SDK1, SH3TC1, SLC5A11, TNS1, TRAP1, TTC28, UBR2, ZNF214

Column: gpsych-37-6-s001.pdf-22-SCYL1
Genes (12): ALG3, ARHGEF11, CABP2, HDAC2, HKDC1, KRIT1, LRP2, LRRC74A, NR1H4, PCDHGC4, PLXNA1, SOX13

Column: gpsych-37-6-s001.pdf-23-MTMR9
Genes (11): DDX47, DNAJC10, FKBP7, INSC, KMT2C, MPP4, PARP4, PSEN2, RAB32, SMG6, SYNJ2

Column: gpsych-37-6-s001.pdf-24-FANCG
Genes (13): CDAN1, CTNNA3, DUOX2, EVC2, KRT75, NADSYN1, NLRP1, RBL2, SEPTIN11, SKAP1, SMOX, TRPV1, TTPAL

Column: gpsych-37-6-s001.pdf-25-ATP9B
Genes (12): ATAD3C, CPZ, DACH2, FBN3, GAA, HACL1, LMCD1, NDUFA7, ODC1, RALGAPA2, TIGD7, ZNF292

Column: gpsych-37-6-s001.pdf-26-TM9SF4
Genes (12): ABCA8, CHAD, CYBB, DPYS, EEFSEC, FLNB, MAP3K19, NFE2L1, PDGFRA, PLPP1, SLC43A1, XRCC1

Column: gpsych-37-6-s001.pdf-27-IPO9
Genes (10): ADARB2, ALPG, BACH1, DNAH3, FBXO36, GREB1L, IDUA, SLC24A2, SMOX, TBX1

Column: gpsych-37-6-s001.pdf-28-RAB11FIP_4
Genes (13): ATP2C2, DNAH1, DNAH17, DOCK3, DOCK7, DOK5, IRAK3, NAALADL1, NDST2, SLC25A15, TRPM2, WWP1, ZFYVE16

Column: gpsych-37-6-s001.pdf-29-UBAC2
Genes (13): ABCA12, ACAD9, AGRN, ALCAM, ARHGEF16, CFTR, CLDN15, ECE2, FER1L6, IGSF1, PPM1J, SASH1, TF

Column: gpsych-37-6-s001.pdf-30-SMARCA4
Genes (10): ABHD1, ATP12A, GCDH, MAST3, MATN1, MYH6, RNF125, SLC4A7, SPAG6, ZDHHC8

Column: gpsych-37-6-s001.pdf-31-GXYLT1
Genes (15): ART3, CACNG1, COL1A1, COL4A2, FOXN2, HHIPL1, ITGA7, KCNG4, KLHL4, LRRC3, MYO7B, SMYD5, TEKT4, WNT7B, ZNF618

Column: gpsych-37-6-s001.pdf-32-CD40LG
Genes (15): CERS4, CYB5R2, DIAPH1, ESYT3, FOXN1, GPBAR1, GPR153, KRT10, KRT76, OR10H5, PAX3, POLN, SLC13A3, SLC5A12, SWSAP1

Column: gpsych-37-6-s001.pdf-33-CD63
Genes (12): CRAT, FLNB, GPSM1, HKDC1, MATN2, MYO7B, MYO9A, NUMB, PFN3, PLA2G15, RGS4, TRPM3

Column: gpsych-37-6-s001.pdf-34-LSG1
Genes (13): BOD1L1, CLCN6, FAM194C, INSR, MASP2, NLRP14, NOTCH3, SCN10A, SEC14L5, SHROOM2, SLC4A1AP, SOX6, TTYH3

Column: gpsych-37-6-s001.pdf-35-TGM5
Genes (13): ABCA13, ATP10D, BDH2, COL1A1, GPS1, KRT83, LTBP2, MIER1, PDE12, S1PR1, TAT, UXS1, YLPM1

Column: gpsych-37-6-s001.pdf-36-CCN6
Genes (10): ABCA3, COL14A1, CTNNA1, LAMB3, PCBD2, RGS3, RNF34, SPP2, TNNI1, TRPS1

Column: gpsych-37-6-s001.pdf-37-CNTN4
Genes (9): CFAP52, CNTLN, CTRC, FHAD1, MYOM1, OFD1, POLR3E, SLC2A9, TRAP1

Column: gpsych-37-6-s001.pdf-38-SCARA5
Genes (10): ACCS, CYB561, KRT72, MST1, NRXN2, RAG1, SIGLEC11, SRMS, SYTL5, UNC45B

Column: gpsych-37-6-s001.pdf-39-GNA13
Genes (14): ADCY5, CACNB4, CP, GCN1, GJA8, ITIH5, PKP1, SMYD4, STK36, TANC1, TCF7, TGM6, TNK1, WRAP53

Column: gpsych-37-6-s001.pdf-40-OLR1
Genes (12): ACVRL1, CAPN11, CPT2, DDX19A, EMX1, GSTA2, KRT81, RBL1, SALL4, SLC5A10, TCF24, ZACN

Column: gpsych-37-6-s001.pdf-41-PRUNE2
Genes (11): GTPBP10, MAT1A, POLG, PROZ, SERPINE1, SLC22A5, SPARCL1, TMC6, TRIP6, TRPS1, WDR73

Column: gpsych-37-6-s001.pdf-42-ABCA2
Genes (15): ACSM5, CCNQ, CDH24, CLPTM1, CLSTN3, CNBD2, CRELD1, FBN3, KLK14, KRT84, MUC5B, NEIL3, SLC36A3, TOM1L2, TRIM7

Column: gpsych-37-6-s001.pdf-43-PRKAA2
Genes (13): ANKDD1A, ATP9B, FILIP1, HSD17B2, LOXL4, MGAT5B, MYO16, MYO7A, NQO1, PEAK1, STOML1, SVEP1, TBC1D2

Column: gpsych-37-6-s001.pdf-44-ACAD10
Genes (14): ACSM5, AMER3, ATP5ME, BARX2, FOXM1, GATA4, GPR153, GRID2IP, H6PD, KLHL12, MAP3K6, MYO3A, SYNDIG1, XIRP2

Column: gpsych-37-6-s001.pdf-45-TTC28
Genes (15): ALAS1, CIMIP1, COL1A1, DHX57, FKRP, INPP5B, KCNA7, LRP4, MCOLN2, MSH2, NTN5, SACK1C, SLFN5, TANGO6, UNC13C

Column: gpsych-37-6-s001.pdf-46-CYP2C9
Genes (13): CACNA1E, CACNA1H, CPS1, DDX54, ECRG4, FER1L6, FOXRED1, HIP1R, ITIH5, PTCH1, SLC26A1, STXBP2, TELO2

Column: gpsych-37-6-s001.pdf-47-SLC2A9
Genes (11): ABCC10, DNAH6, FAH, FLNB, GMPR, IST1, ITGA3, KRT83, NIPAL1, SHANK2, SULT2B1

Column: gpsych-37-6-s001.pdf-48-ACAN
Genes (12): ELMOD2, EPHX1, EXOSC9, FREM2, LRSAM1, NOTCH3, RPN1, RSPO4, SGCG, STOML3, TYR, ZNF462

Column: gpsych-37-6-s001.pdf-49-COL18A1
Genes (13): ALDH1L2, ARAP1, CCDC81, CLDN10, CRTC3, EMSY, FZD4, LMAN1, NOX5, PNLIPRP3, RDH16, SDR42E1, SORL1

Column: gpsych-37-6-s001.pdf-50-PCCB
Genes (5): ANXA6, C2orf69, DISP1, GLB1L, PCDHAC1

Column: gpsych-37-6-s001.pdf-51-Gene_symbol
Genes (57): ACP2, AGAP3, AGAP6, ALOX5AP, ANKLE1, ANKRD7, CDC20B, CFAP58, CGN, CGREF1, CLDN22, CRELD2, CSNK2A3, CXCL11, DCDC2, DDIAS, DEFB128, DHRS4L2, EMID1, ERGIC1, EXOG, FAM186A, GEN1, GPR151, HMGA2, IGF2, LPA, LRCOL1, MUS81, OR13C2, OR2AG1, OR4C11, OR6M1, OTOS, PRAMEF4, PRORP, PTTG2, RAP1GAP, RGP1, SACK1A, SAMD11, SDCBP2, SLC19A1, SLC22A14, SNAP47, SUSD1, TAAR9, TGM4, TMEM254, TRAPPC8, TRIM41, TSNARE1, TXNDC17, VSIG10L2, ZNF154, ZNF350, ZNF655

Column: gpsych-37-6-s001.pdf-52-ALOX5AP
Genes (51): ACSBG2, ALDH1L1, ANKLE1, ASAH1, AXDND1, BRCC3, C2CD4B, C3AR1, CASP12, CMYA5, CRELD2, CSPP1, DEFB128, ECRG4, FMN1, FMO2, FOXD4, GFI1B, GMFG, HMCN2, IMMP1L, IMPACT, ITIH1, LAD1, LRRC74B, LRRIQ1, MAZ, MED17, NEURL2, ODAD4, OR13C4, OR2AJ1, OR6K2, PARP1, PCDHB8, RP1, RPN2, SCPEP1, SHROOM3, SIGLEC1, SKA3, SKOR1, SLC16A13, SPI1, STX16, USP45, USP48, VWA3B, WDCP, ZNF223, ZNF99

Column: gpsych-37-6-s001.pdf-53-PPP2R1B
Genes (56): AFF3, AGAP3, AGAP6, AHRR, ART5, ATP8B3, CAMKK2, CD36, CFAP210, CLPP, CRBN, DACT2, DGCR6L, ENTR1, FAM149A, FMNL1, FN1, HS6ST2, HSD17B1, IVD, KIAA0319, KMT2C, LRRC3C, LRRIQ1, LYSMD2, MALRD1, MAN2C1, MASP2, MAZ, MCTP2, MRPS27, MTNAP1, MUC3A, MYBPC2, MYL1, NOXRED1, OR13C2, PARP4, PENK, PERM1, PRTFDC1, PSEN2, PSORS1C1, RAP1GAP, RNASEH2B, RNF145, RP1L1, SLC25A31, SNCAIP, SPATA1, STK31, TMEM254, TPRA1, TRAT1, USP48, ZNF419

Column: gpsych-37-6-s001.pdf-54-NACA2
Genes (44): ALOX5AP, ANKRD36, ASB15, CAPN12, CASP12, CD36, GJB3, GLIPR1, GP1BA, HACD1, KANSL1L, KRT4, LRRIQ1, MAZ, MCF2L2, MEGF6, MESP1, METTL22, NBPF12, NBPF8, OR2T33, OSGIN2, P2RX5, PCDHA2, PITRM1, PLSCR5, PMS1, PRSS12, PSKH2, RABEPK, RNASEH2B, SLC25A41, SLC39A2, SPI1, SREBF1, SUPT20H, THBS3, TMEM71, TRIM46, TSHB, ZFP37, ZNF226, ZNF419, ZNF732

Column: gpsych-37-6-s001.pdf-55-TRAV1-1
Genes (57): AFF3, ANKLE1, ARMC3, C1orf146, C4orf50, CFAP46, CHMP1A, CLTCL1, CYP3A5, DNAJC21, DZANK1, ECSIT, ERN2, FBXO16, FCRL6, FHAD1, FOXJ2, GPR151, HHLA1, HHLA2, JMJD4, KIFC3, KLHDC4, LRRFIP1, MRNIP, MYOF, NOP16, NPL, NR1I3, OR13C2, OR4E1, OR5H14, PCDHB8, PCGF3, PDIA2, PEX10, PMS1, PPP3CC, PRSS55, RND3, RP1, SAP25, SHROOM3, SI, STX16, TAS2R41, TCP11X2, TDG, TMEM91, TP53I11, TTC33, TTC38, UBTFL1, UXS1, VRK1, ZNF440, ZNF83

Column: gpsych-37-6-s001.pdf-56-SHROOM3
Genes (11): GALNT9, HGFAC, ICA1, IGFN1, LAD1, MAMDC4, MUC3A, NACAD, SHROOM3, TRPM4, TXNDC2

Column: gpsych-37-6-s001.pdf-57-NLN
Genes (17): CASP12, CEMIP, DEFB128, DMKN, FANK1, GABRB3, GEN1, ITIH1, NOL10, OR4D5, PLAAT5, TPD52L3, UGT1A5, USP48, ZNF200, ZNF443, ZNF880

Column: gpsych-37-6-s001.pdf-58-MCEMP1
Genes (6): NME8, OR2AJ1, STX16, ZNF443, ZNF599, ZNF98

Column: gpsych-37-6-s001.pdf-59-Symbol
Genes (26): ANKRD36C, ATP11B, B3GNT3, BCKDHA, BLTP1, BRAP, CASP5, CRY2, DNAH6, DNAH8, EDNRA, ERICH6B, FER, FKBP3, GDAP2, GRID2IP, HIPK3, IFT80, ITCH, LRRFIP2, MCOLN2, MED13, MEN1, METTL9, MTR, MUC19

Column: gpsych-37-6-s001.pdf-60-MUC3A
Genes (30): ADCY1, BRSK2, CHSY1, DEAF1, DOP1A, KCNC1, NAF1, NAPSA, NES, PCSK5, PFKFB3, PGAM4, POLR3B, RBMX, SCYL2, SEC16A, SELENOP, SI, SLC30A5, SMAD4, SS18L1, TAS1R1, TLN1, TMPRSS5, USP45, WDFY3, WDR64, ZBTB7C, ZNF492, ZNF717

Column: gpsych-37-6-s001.pdf-62-Unnamed_1
Genes (14): ALCAM, CD63, FBN3, FOXM1, HDAC2, HMGA2, ITGA7, MED17, SOS1, SS18L1, THBS2, TLN1, TNS1, VTA1
